Paper: PMC12521401 (part 2 of 4)
Gene lists read by software from the paper's tables and supplementary files (Rummagene). Names were converted to human gene symbols, whatever the organism studied; row order is not kept.

Column: 41598_2025_19697_MOESM3_ESM.xlsx-Supplementary_Table_S13-Unnamed_9
Genes (1139): AAGAB, AARS1, ABHD12, ABHD15, ABHD17C, ABI2, ABT1, ABTB3, ACMSD, ACO2, ACOXL, ACP2, ADAM10, ADAMTS14, ADAMTSL3, ADAMTSL4, ADARB1, ADCY3, ADCY5, ADCY9, ADGRB1, ADGRB2, ADGRB3, ADGRL2, ADK, ADPGK, AFF3, AGAP1, AGBL2, AGBL4, AGER, AGPAT1, AGPS, AIF1, AK5, ALPK3, AMBRA1, AMIGO3, AMPD3, AMT, ANAPC4, ANGEL2, ANK3, ANKDD1B, ANKFY1, ANKK1, ANKRD13B, ANKRD31, ANKS1A, ANKS1B, ANO1, ANTXR2, AOC1, AP3M1, APEH, API5, APOBR, APOC1, APOE, ARFGAP3, ARFGEF2, ARFRP1, ARHGAP1, ARHGAP15, ARHGEF26, ARHGEF7, ARL13B, ARL14EP, ARL15, ARPC1A, ARPC1B, ARPP21, ARRDC2, ASAP1, ASB16, ASIC2, ASPHD1, ASXL3, ATF6B, ATP2A1, ATP5MC1, ATP5MF, ATP5MF-PTCD1, ATXN2L, ATXN7L3, AUTS2, AXIN1, B3GALT4, BAD, BAG6, BAK1, BANK1, BARX1, BBOX1, BBS4, BBX, BCKDK, BCL11A, BCL11B, BCL2L13, BCL7A, BCL7C, BDNF, BID, BLTP3A, BMAL1, BMPR1B, BNC2, BNIPL, BPTF, BRD3, BRINP3, BSN, BTBD7, BTBD9, BTN2A1, BUD31, C12orf42, C15orf40, C15orf61, C17orf58, C1QBP, C1QTNF4, C2, C20orf173, C3orf38, C6orf47, C6orf62, CACNA1C, CACNA1D, CACNB2, CACNG2, CACYBP, CADM2, CADPS, CADPS2, CALB2, CALCRL, CALN1, CAMK1D, CAMKK2, CAMKMT, CAMKV, CAMTA1, CAMTA2, CAPZA1, CARF, CATSPERZ, CCDC17, CCDC171, CCDC34, CCDC47, CCDC57, CCDC92, CCNE1, CCNH, CCNT2, CD19, CD248, CD79B, CDC14B, CDC26, CDC27, CDC42SE1, CDH13, CDH22, CDH7, CDHR4, CDK11B, CDKAL1, CELF1, CELF4, CENPM, CENPO, CENPW, CEP112, CEP192, CEP250, CERT1, CFB, CFL1, CGGBP1, CHD6, CHMP3, CHP1, CHRNE, CHST10, CILP2, CLDN11, CLDN7, CLEC18A, CLIP1, CLN3, CLOCK, CLVS1, CNIH2, CNOT6L, COBLL1, COL16A1, COL1A2, COPZ2, CORO1A, CORO6, CPD, CPLX1, CPLX3, CPNE1, CPNE3, CPNE4, CPSF4, CPSF6, CREB3L1, CREB3L3, CREBZF, CRIM1, CRIPT, CRTAC1, CRTC1, CSE1L, CSMD1, CSMD2, CSPG5, CSRNP3, CTBP2, CTF1, CTNNA2, CTNNA3, CTSW, CUTA, CYP20A1, CYP21A2, DAB1, DAB2IP, DAG1, DARS1, DAXX, DCAF16, DCAF5, DCAF7, DCAKD, DCC, DCLK1, DDB2, DDX19A, DDX19B, DDX27, DDX42, DENND2B, DGKQ, DGKZ, DHFR2, DHPS, DHRS11, DHX30, DHX36, DIABLO, DIS3L, DLG2, DLG4, DLST, DMXL2, DNAH10, DNAJC1, DNAJC11, DNAJC13, DNAJC27, DNASE2, DNER, DNM1, DNMT3A, DOC2A, DOCK1, DPYD, DPYSL4, DRD2, DSCAM, DXO, DYNC1I2, E2F3, EBF1, EBF2, ECM1, EDEM2, EEF2, EFCAB5, EFHC1, EFNA5, EFR3B, EHBP1L1, EHMT2, EIF2S2, EIF5A2, EIF5B, EIF6, ELAVL4, ELP5, ENO3, ENO4, ENSA, ENTPD6, EP300, EPHA3, EPHB1, ERAP1, ERBB4, ERI1, ERP44, ESRP1, ESRRA, ETS2, ETV5, EVX1, EXD2, FAAP100, FAIM2, FAM114A2, FAM120A, FAM13A, FAM177B, FAM228A, FAM228B, FARP1, FARS2, FAT3, FBLN7, FBXL17, FBXL19, FBXO36, FEZ2, FHIP2B, FHIT, FIBCD1, FIBP, FKBP2, FKBP5, FKBPL, FNBP4, FNDC3B, FNDC5, FNIP2, FOSL1, FOXJ3, FOXN2, FOXO3, FOXP1, FREM1, FST, FTO, FUT9, GABPB2, GALK1, GALNT13, GALNT16, GALNT2, GALNT4, GALNTL6, GATAD2A, GCAT, GCNT4, GDF5, GGNBP2, GGT7, GH2, GINS1, GIPC2, GIPR, GIT1, GLIS3, GMDS, GMPPB, GNAI3, GNAT1, GNAT2, GOSR1, GPBP1L1, GPR137, GPR61, GPX1, GRB14, GRIA1, GRID1, GRK4, GRK5, GSDME, GTF3A, GTSE1, GYG1, H1-2, H2AC1, H2AC12, H2AC16, H2AC6, H2BC1, H2BC11, H2BC12, H2BC5, H3-3B, H3C3, H4C1, H4C2, H4C3, H4C8, HABP4, HACD2, HCAR1, HCN4, HELLS, HELZ2, HFE, HIGD2B, HIVEP1, HIVEP2, HLA-DRA, HLA-DRB1, HLTF, HMBS, HMGCR, HNF4G, HNRNPD, HNRNPH3, HNRNPR, HOMER2, HOXA9, HOXC4, HOXC5, HOXC6, HPCA, HR, HROB, HS6ST3, HSD17B12, HSD3B7, HSPA1L, HTR4, HYOU1, ICA1L, IFI30, IGF1R, IGF2BP1, IL12RB1, IL27, ILRUN, IMPDH1, IMPDH2, INCA1, INO80E, INPP4B, IP6K1, IP6K3, IPO9, IQCH, IQCN, ITGAL, ITGAX, ITGB6, ITIH4, ITPR3, JADE2, JAKMIP3, JMJD1C, JUND, KAT8, KCNB2, KCNIP4, KCNJ12, KCNK2, KCNK3, KCNMA1, KCNRG, KCTD1, KCTD13, KDM1A, KIAA1755, KIAA2013, KIF18A, KIFC1, KIT, KLC2, KLF16, KLHL21, KLHL26, KLHL27, KLHL29, KLHL32, KNTC1, KPNA2, KRT222, KSR2, L1TD1, L3MBTL2, LACTBL1, LAMA2, LAMB2, LAT, LBH, LCORL, LCT, LCTL, LEMD2, LGR4, LIMD2, LIME1, LIN7C, LINGO2, LMOD1, LMX1B, LNPEP, LONRF2, LPP, LRFN2, LRMDA, LRP1B, LRRC43, LRRC45, LRRC69, LRRTM3, LSAMP, LSM2, LSM6, LSR, LTBP3, LUZP1, LY6G5B, MACROD2, MADD, MAFF, MAGI2, MAML3, MAP2K1, MAP2K2, MAP2K3, MAP2K5, MAP3K11, MAP3K3, MAP4, MAPK3, MAPK6, MARK3, MAST1, MAST2, MAST3, MAU2, MC4R, MCC, MCL1, MCM6, MECR, MED27, MEF2C, MEF2D, MEGF11, METAP1D, MFAP3, MFHAS1, MFSD2B, MIA3, MIB2, MINK1, MIS12, MLLT10, MLN, MLXIP, MMD, MON1A, MOV10, MPPED2, MPV17L2, MRM1, MRPL1, MRPL11, MRPL28, MRPS14, MSI2, MSL2, MSRA, MST1, MST1R, MTA3, MTCH2, MTHFR, MYBPC3, MYH7B, MYL4, MYO16, MYO19, MYO1E, MYPN, MYT1, N4BP2L2, NASP, NATD1, NAV1, NBAS, NBEAL1, NCAM1, NCAN, NCAPG, NCK1, NCKAP5, NCKAP5L, NCOA1, NDUFA13, NDUFAF1, NDUFS3, NEBL, NECAB1, NECTIN2, NEGR1, NELFE, NEO1, NEU1, NFAT5, NFATC2IP, NFE2L1, NFE2L2, NFIB, NFS1, NFU1, NHERF2, NHSL3, NIBAN1, NICN1, NIM1K, NINL, NKAIN3, NLGN1, NLRP1, NMT1, NOB1, NOC3L, NOL12, NOVA1, NOX4, NPAS3, NPC1, NPIPB8, NPLOC4, NQO1, NR0B2, NR1H3, NRBF2, NRG1, NRXN1, NRXN2, NRXN3, NSMCE2, NSRP1, NSUN3, NTHL1, NTM, NTRK2, NUCLEOLIN, NUDT18, NUP160, NUP88, NUPR1, NUSAP1, OIP5, OLA1, ONECUT1, OPCML, P2RX4, PACS1, PACSIN1, PAFAH1B2, PAPPA, PAQR7, PARD3B, PATJ, PAX5, PCCB, PCDH15, PCDH17, PCDH9, PCGF3, PCSK1, PCSK7, PDAP1, PDCL2, PDE10A, PDE1C, PDE3A, PDE4B, PDE4C, PDE4D, PDIA2, PDILT, PDPR, PDS5B, PDZRN4, PEPD, PFN1, PGPEP1, PHACTR1, PHF1, PHF13, PHF2, PHF23, PIAS4, PIEZO1, PIGF, PIGW, PIK3C3, PIK3R2, PIK3R3, PIP4P2, PKD1, PKHD1, PKP4, PLA2G1B, PLA2G6, PLCB3, PLCE1, PLCG1, PLEKHA5, PLEKHA6, PLOD1, PNPO, POC1B, POC1B-GALNT4, POC5, POLK, POM121C, POMC, POU6F2, PPARD, PPARG, PPFIA3, PPL, PPM1K, PPP1R36, PPP1R3A, PPP1R3B, PPP2R3A, PPP2R5C, PPP3CA, PPT2, PRDM4, PREPL, PREX1, PRF1, PRIMA1, PRKD1, PRKG1, PRKN, PROS1, PROX2, PRPF3, PRPF4, PRRC2A, PRRC2C, PRRT1, PRSS36, PRSS53, PRSS8, PSCA, PSD4, PSIP1, PSMC3, PSMC5, PSMD9, PSORS1C2, PSPC1, PTBP2, PTCD1, PTCH1, PTK2B, PTPMT1, PTPRCAP, PTPRD, PTPRN2, PTPRU, PTRHD1, PURG, PWP1, PYGB, QPCTL, R3HDM1, RAB1B, RAB26, RAB27B, RAB3A, RABEP1, RABEP2, RABGAP1L, RAD52, RALY, RALYL, RAMAC, RANBP17, RANGAP1, RAPH1, RAPSN, RASA1, RASA2, RASGEF1C, RBFOX1, RBM12, RBM5, RBM6, RBMS1, RBMS3, RC3H1, RCAN2, RCC1L, REEP3, RERE, RERG, REV3L, RFLNA, RFWD3, RFXANK, RGS12, RHOA, RHOC, RHOQ, RILPL1, RILPL2, RIN3, RIOK3, RIT2, RMC1, RMDN1, RNF103, RNF103-CHMP3, RNF123, RNF183, RNF216, RNF4, RNF5, ROBO2, RORA, RPAIN, RPL37A, RPL4, RPRD2, RPS18, RPS6KB2, RPS6KC1, RPS6KL1, RPTOR, RSBN1L, RSPH6A, RSRC1, RSRC2, RTEL1, RTF1, RTN1, RTN4, RTN4RL1, RUFY1, RUNX1, S100PBP, SACK1C, SAMD8, SBF2, SBK1, SCAND1, SCAND3, SCG3, SCGN, SCN1A, SCN2A, SCYL1, SDCCAG8, SEC11A, SEC16B, SEC24C, SEH1L, SEMA3F, SEMA6C, SEMA6D, SENP6, SEPSECS, SERPINC1, SETBP1, SETD1A, SGCZ, SGF29, SH2B1, SH3GL3, SHISA4, SHOX2, SHPRH, SHTN1, SIDT2, SIK3, SIRT4, SKAP1, SKIC2, SKIDA1, SKOR1, SLC12A2, SLC14A2, SLC17A1, SLC17A2, SLC17A3, SLC17A4, SLC22A12, SLC25A12, SLC25A37, SLC26A1, SLC26A7, SLC27A4, SLC28A1, SLC2A2, SLC2A4, SLC2A4RG, SLC31A1, SLC35D4, SLC35E2B, SLC35G2, SLC39A13, SLC39A8, SLC3A1, SLC4A1, SLC4A10, SLC60A2, SLC6A4, SLC7A13, SLIT2, SMAD3, SMAD6, SMARCD2, SNAPC3, SNAPC5, SNRNP35, SNRPC, SNRPD2, SNX32, SOCS5, SOX5, SOX7, SPAG7, SPHKAP, SPI1, SPMIP2, SPNS1, SPOCK1, SPRYD7, SRD5A3, SRGAP3, SSH2, ST3GAL2, ST7L, STAG1, STAT6, STAU1, STK24, STK32C, STK33, STOML1, STPG4, STRADA, STX19, STX1B, STX4, SUGCT, SUGP1, SULT1A1, SULT1A2, SWI5, SYMPK, SYNGAP1, SYT14, TACO1, TAFA2, TAGLN, TAL1, TAOK2, TAPBP, TARS2, TBC1D12, TCF7L2, TCTA, TEAD1, TEAD3, TENM2, TENM3, TERF2, TET1, TEX10, TEX29, TEX46, TFAP2B, TFPI, TGFBRAP1, THADA, THAP3, THRB, THSD7B, TIGD2, TIMM17A, TIMP4, TIPIN, TLCD3B, TLX3, TM4SF19, TM6SF2, TMEM11, TMEM151A, TMEM161B, TMEM163, TMEM165, TMEM184B, TMEM219, TMEM59L, TMEM60, TMEM69, TMOD2, TMUB2, TNC, TNFAIP8, TNFRSF6B, TNKS, TNRC6A, TNRC6B, TNXB, TOMM40, TOP1, TOX, TRAF3, TRAF7, TRAIP, TRAM2, TRIB2, TRIM13, TRIM31, TRIM38, TRIM47, TRIM65, TRIM66, TRIM73, TRIOBP, TRIP12, TRPC4AP, TRPM3, TRPS1, TRPT1, TSBP1, TSC2, TSHZ2, TSKU, TSNARE1, TSPAN9, TTC12, TTC17, TTC36, TTC7A, TTLL11, TTLL6, TTLL7, TUFM, TULP1, TXNDC9, UBA7, UBASH3B, UBE2G1, UBN1, UBR2, UBTF, UBXN4, UBXN7, UNC5C, UNC79, UNK, UQCC1, UQCC2, VAX1, VEGFA, VKORC1, VPS11, VPS33A, WBP2, WDR12, WDR46, WDR73, WHR1, WNT2B, WRN, WSCD2, WWC1, WWP1, WWP2, XKR6, YARS1, YBX2, YJEFN3, YLPM1, YWHAB, ZBED8L, ZBTB20, ZBTB22, ZBTB34, ZBTB37, ZBTB4, ZBTB46, ZBTB48, ZBTB7A, ZBTB9, ZC3H4, ZCCHC14, ZCCHC4, ZCCHC7, ZCCHC8, ZDHHC21, ZFHX3, ZFP41, ZFPM2, ZGPAT, ZHX3, ZKSCAN3, ZKSCAN4, ZKSCAN5, ZMIZ1, ZMIZ2, ZNF101, ZNF12, ZNF232, ZNF322, ZNF536, ZNF592, ZNF646, ZNF654, ZNF655, ZNF664, ZNF668, ZNF747, ZNF768, ZNF789, ZNF839, ZNF853, ZNHIT3, ZSCAN12, ZSCAN2, ZSCAN31, ZSWIM8, ZWILCH, ZZEF1

Column: 41598_2025_19697_MOESM3_ESM.xlsx-Supplementary_Table_S14-Supplementary_Table_S14_Perform_multi-marker_analysis_on_the_HGSL_genome_using_MAGMA
Genes (283): AAMDC, ACBD4, ACMSD, ACSS2, ACTR1A, ADAM11, ADCY3, AGBL2, AGER, AGPAT1, AIF1, ALDH1A2, ALDOA, ANGPTL1, AOC1, ARFGEF2, ARHGAP19, ARHGAP27, ARHGDIB, ARL17B, ARMH3, ARPC5L, ART4, AS3MT, ASTN1, ASTN2, ATF6B, BAG6, BANK1, C12orf60, C1QL1, C2, C20orf173, C6orf15, CABLES1, CADM2, CALN1, CASKIN1, CBX8, CCDC91, CCDC92, CCNT2, CCS, CD79B, CDK5RAP3, CENPO, CEP250, CHURC1-FNTB, CLNS1A, CNNM2, CNTNAP5, CPED1, CPNE1, CRHR1, CSE1L, CSNK2B, CYP19A1, CYP21A2, DARS1, DBF4B, DCAF16, DDAH2, DDX39B, DLST, DNAAF19, DNAAF8, DNAJC27, DOC2A, DOT1L, DYM, DYNLRB1, EDEM2, EFR3B, EFTUD2, EHMT2, EIF6, ERGIC3, ERP27, EZH2, FAM187A, FAM20C, FKBPL, FNBP4, FNTB, FOXK1, FOXP1, FRAT2, GBF1, GDF5, GFAP, GGT7, GJC1, GLIS1, GOLGA1, GPSM3, GSS, H2AJ, HAS1, HIGD1B, HLA-B, HLA-C, HLA-DQB1, HLA-DRA, HLA-DRB1, HLA-DRB5, HMG20A, HMGA2, HOXB1, HOXB2, HOXB3, HOXB5, HOXB6, HOXB7, HOXB9, HSPA1L, HTR1D, ID4, IGF1, IGF1R, IGSF9B, IHH, INTS4, IQCK, ITCH, ITSN1, JARID2, JMJD4, KANSL1, KBTBD4, KCNIP2, KIF18B, KIF1B, L3MBTL3, LCORL, LCT, LIN28B, LINGO1, LOXL1, LRPPRC, LST1, LY6G5B, MAP1LC3A, MAP3K19, MAPT, MAX, MCCD1, MCM6, MEPCE, MGP, MICB, MMP24, MRPL11, MUC22, MYH7B, NCAPG, NCOA1, NCOA6, NCR3, NELFE, NEU1, NFAT5, NFKBIL1, NFS1, NOB1, NOTCH4, NPAS4, NPM3, NQO1, NSF, NT5C2, NTHL1, NUCKS1, NUP160, NUP37, NYAP1, OLFM3, OR2B3, P4HA2, PARPBP, PBX2, PDLIM4, PEAK1, PEX14, PIGU, PILRA, PILRB, PITX3, PKD1, PKDCC, PLEKHM1, PM20D1, POLD3, POU6F2, PPM1J, PPP4C, PPT2, PROCR, PROX2, PRRC2A, PRRT1, PSD, PSMC3, PTRHD1, RAB26, RAB29, RAD51B, RBM12, RBM14, RBM14-RBM4, RBM4, RBM4B, RFT1, RNF5, RPL35, RPS6KL1, SACK1C, SCAI, SFMBT1, SFXN2, SIRAL2, SKAP1, SKIC2, SLC22A4, SLC22A5, SLC38A2, SLC39A13, SLC39A8, SLC41A1, SLC44A4, SLC8A1, SMCO3, SNAP47, SOX5, SPDYE3, SPI1, SPPL2C, STAU2, STH, STOML1, SUFU, TAOK2, TBC1D21, TCF12, TCF20, TCF4, TCP11, TEAD1, TFB1M, TGFA, TLCD3B, TMEM219, TNXB, TP53INP2, TRAF7, TRIM32, TRIM8, TRMT1L, TRPC4AP, TSBP1, TSC2, TSC22D4, UBL7, UBXN4, UQCC1, VARS1, WASHC3, WBP11, WBP1L, WDR38, WHR1, WNT3, WWP2, YLPM1, ZBTB38, ZCWPW1, ZFP30, ZNF219, ZNF280D, ZNF568, ZNF598, ZNF664, ZNF678, ZNF799

Column: 41598_2025_19697_MOESM3_ESM.xlsx-Supplementary_Table_S14-Unnamed_9
Genes (287): AAMDC, ACBD4, ACMSD, ACSS2, ACTR1A, ADAM11, ADCY3, AGBL2, AGER, AGPAT1, AIF1, ALDH1A2, ALDOA, ANGPTL1, AOC1, ARFGEF2, ARHGAP19, ARHGAP27, ARHGDIB, ARL17B, ARMH3, ARPC5L, ART4, AS3MT, ASTN1, ASTN2, ATF6B, BAG6, BANK1, C12orf60, C1QL1, C2, C20orf173, C6orf15, CABLES1, CADM2, CALN1, CASKIN1, CBX8, CCDC91, CCDC92, CCNT2, CCS, CD79B, CDK5RAP3, CENPO, CEP250, CHURC1-FNTB, CISD3, CLNS1A, CNNM2, CNTNAP5, CPED1, CPNE1, CRHR1, CSE1L, CSNK2B, CYP19A1, CYP21A2, DARS1, DBF4B, DCAF16, DDAH2, DDX39B, DLST, DNAAF19, DNAAF8, DNAJC27, DOC2A, DOT1L, DYM, DYNLRB1, EDEM2, EFR3B, EFTUD2, EHMT2, EIF6, ERGIC3, ERP27, EZH2, FAM187A, FAM20C, FKBPL, FNBP4, FNTB, FOXK1, FOXP1, FRAT2, GBF1, GDF5, GFAP, GGT7, GJC1, GLIS1, GOLGA1, GPSM3, GSS, H2AJ, HAS1, HIGD1B, HLA-B, HLA-C, HLA-DQB1, HLA-DRA, HLA-DRB1, HLA-DRB5, HMG20A, HMGA2, HOXB1, HOXB2, HOXB3, HOXB5, HOXB6, HOXB7, HOXB9, HSPA1L, HTR1D, ID4, IGF1, IGF1R, IGSF9B, IHH, INTS4, IQCK, ITCH, ITSN1, JARID2, JMJD4, KANSL1, KBTBD4, KCNIP2, KIF18B, KIF1B, L3MBTL3, LCORL, LCT, LIN28B, LINGO1, LOXL1, LRPPRC, LST1, LY6G5B, MAP1LC3A, MAP3K19, MAPT, MAX, MCCD1, MCM6, MEPCE, MGP, MICB, MMP24, MRPL11, MUC22, MYH7B, NCAPG, NCOA1, NCOA6, NCR3, NELFE, NEU1, NFAT5, NFKBIL1, NFS1, NOB1, NOTCH4, NPAS4, NPM3, NQO1, NSF, NT5C2, NTHL1, NUCKS1, NUP160, NUP37, NYAP1, OLFM3, OR2B3, P4HA2, PARPBP, PBX2, PCGF2, PDLIM4, PEAK1, PEX14, PIGU, PILRA, PILRB, PIP4K2B, PITX3, PKD1, PKDCC, PLEKHM1, PM20D1, POLD3, POU6F2, PPM1J, PPP4C, PPT2, PROCR, PROX2, PRRC2A, PRRT1, PSD, PSMB3, PSMC3, PTRHD1, RAB26, RAB29, RAD51B, RBM12, RBM14, RBM14-RBM4, RBM4, RBM4B, RFT1, RNF5, RPL35, RPS6KL1, SACK1C, SCAI, SFMBT1, SFXN2, SIRAL2, SKAP1, SKIC2, SLC22A4, SLC22A5, SLC38A2, SLC39A13, SLC39A8, SLC41A1, SLC44A4, SLC8A1, SMCO3, SNAP47, SOX5, SPDYE3, SPI1, SPPL2C, STAU2, STH, STOML1, SUFU, TAOK2, TBC1D21, TCF12, TCF20, TCF4, TCP11, TEAD1, TFB1M, TGFA, TLCD3B, TMEM219, TNXB, TP53INP2, TRAF7, TRIM32, TRIM8, TRMT1L, TRPC4AP, TSBP1, TSC2, TSC22D4, UBL7, UBXN4, UQCC1, VARS1, WASHC3, WBP11, WBP1L, WDR38, WHR1, WNT3, WWP2, YLPM1, ZBTB38, ZCWPW1, ZFP30, ZNF219, ZNF280D, ZNF568, ZNF598, ZNF664, ZNF678, ZNF799

Column: 41598_2025_19697_MOESM3_ESM.xlsx-Supplementary_Table_S15-Supplementary_Table_S15_Perform_multi-marker_analysis_on_the_HGSR_genome_using_MAGMA
Genes (282): AAMDC, ACBD4, ACMSD, ACSS2, ADCY3, AGBL2, AGER, AGPAT1, AIF1, ALDH1A2, ALDOA, ANGPTL1, ANKRD11, AOC1, ARFGEF2, ARHGAP27, ARHGDIB, ARID1B, ARL17B, ARPC5L, ART4, ASTN1, ASTN2, ATF6B, ATP2A1, AUTS2, BAG6, BNC2, C12orf60, C1QL1, C2, C20orf173, CABLES1, CACNB2, CASQ1, CCDC47, CCDC92, CCNT2, CD79B, CDC14B, CDK5RAP3, CENPO, CEP250, CFB, CHURC1-FNTB, CLEC18A, CLNS1A, CNBD2, CNTNAP5, COL27A1, COPA, CPED1, CPNE1, CRHR1, CSE1L, CSNK2B, CTPS1, CYBRD1, CYP19A1, CYP21A2, DCAF16, DDAH2, DDX39B, DDX42, DLG1, DLK1, DNAAF19, DNAH10, DNAJC27, DOC2A, DOT1L, DPYSL4, DTNBP1, DYM, DYNLRB1, ECE2, EDEM2, EFR3B, EHMT2, EIF6, ERGIC3, ERP27, FGFRL1, FKBPL, FNBP4, FNTB, FOXK1, FOXN2, FOXP1, FRAT2, FTO, GBF1, GDF5, GFAP, GGT7, GH1, GLCCI1, GLIS1, GLIS3, GOLGA1, GPSM3, GRIA1, GRK5, GSS, H2AJ, HABP4, HAS1, HEXIM2, HLA-B, HLA-C, HLA-DQB1, HLA-DRA, HLA-DRB1, HLA-DRB5, HMG20A, HMGA2, HOXB1, HOXB2, HOXB3, HOXB5, HOXB6, HOXB7, HSPA1L, IGF1R, INF2, INTS4, IRF1, ITCH, JAKMIP3, JARID2, JMJD4, KANSL1, KCNIP2, KIF18B, KIF1B, L3MBTL3, LCORL, LCT, LIMD2, LIN28B, LOXL1, LRMDA, LRPPRC, LY6G5B, MAP1LC3A, MAP3K19, MAP3K3, MAPT, MAX, MCCD1, MCM6, MECOM, MGP, MICB, MLLT10, MMP24, MSH5, MUC22, MYH7B, NCAPG, NCOA1, NCOA6, NCR3, NCSTN, NEB, NELFE, NEU1, NFKB2, NFKBIL1, NFS1, NKAPL, NOB1, NOTCH4, NSF, NTHL1, NUCKS1, NUP160, NUP37, OR2B3, P4HA2, PBX2, PDLIM4, PEA15, PEAK1, PEX14, PEX19, PHF20, PIGU, PILRA, PILRB, PITX3, PKD1, PLCD3, PLEKHM1, PM20D1, POLD3, POU6F2, PPM1J, PPT2, PRKG1, PROCR, PRRC2A, PRRT1, PSD, PTCH1, PTPN2, PTPN9, PTRHD1, PUM2, RAB26, RAB29, RAD51B, RBM12, RBM39, RFT1, RNF5, ROMO1, RPL35, SACK1C, SCAI, SCAND1, SCMH1, SFMBT1, SFTPA2, SIRAL2, SKAP1, SKIC2, SLC22A4, SLC22A5, SLC39A8, SLC41A1, SLC44A4, SLC8A1, SLFNL1, SMARCD2, SMCO3, SNAP47, SOX5, SPAG4, SPDYE3, SPG7, SPPL2C, ST7L, STAU1, STAU2, STH, STOML1, STRADA, SULT1A2, TBC1D21, TCF4, TCP11, TEAD1, TGFA, TLCD3B, TNFSF12, TNFSF12-TNFSF13, TNRC6A, TNXB, TP53INP2, TRAF7, TRIM32, TRPC4AP, TSBP1, TSC2, TSC22D4, TSEN15, UCKL1, UQCC1, VARS1, WASHC3, WBP11, WBP1L, WDR38, WHR1, WNT3, WWP2, ZBTB38, ZNF280D, ZNF664, ZNF678, ZSCAN31

Column: 41598_2025_19697_MOESM3_ESM.xlsx-Supplementary_Table_S15-Unnamed_9
Genes (288): AAMDC, ACBD4, ACMSD, ACSS2, ADCY3, AGBL2, AGER, AGPAT1, AIF1, ALDH1A2, ALDOA, ANGPTL1, ANKRD11, AOC1, ARFGEF2, ARHGAP27, ARHGDIB, ARID1B, ARL17B, ARPC5L, ART4, ASTN1, ASTN2, ATF6B, ATP2A1, AUTS2, BAG6, BNC2, C12orf60, C1QL1, C2, C20orf173, CABLES1, CACNB2, CASQ1, CCDC47, CCDC92, CCNT2, CD79B, CDC14B, CDK5RAP3, CENPO, CEP250, CFB, CHURC1-FNTB, CISD3, CLEC18A, CLNS1A, CNBD2, CNTNAP5, COL27A1, COPA, CPED1, CPNE1, CRHR1, CSE1L, CSNK2B, CTPS1, CYBRD1, CYP19A1, CYP21A2, DCAF16, DDAH2, DDX39B, DDX42, DLG1, DLK1, DNAAF19, DNAH10, DNAJC27, DOC2A, DOT1L, DPYSL4, DTNBP1, DYM, DYNLRB1, ECE2, EDEM2, EFR3B, EHMT2, EIF6, ERGIC3, ERP27, FGFRL1, FKBPL, FNBP4, FNTB, FOXK1, FOXN2, FOXP1, FRAT2, FTO, GBF1, GDF5, GFAP, GGT7, GH1, GLCCI1, GLIS1, GLIS3, GOLGA1, GPSM3, GRIA1, GRK5, GSS, H2AJ, HABP4, HAS1, HEXIM2, HLA-B, HLA-C, HLA-DQB1, HLA-DRA, HLA-DRB1, HLA-DRB5, HMG20A, HMGA2, HOXB1, HOXB2, HOXB3, HOXB5, HOXB6, HOXB7, HSPA1L, IGF1R, INF2, INTS4, IRF1, ITCH, JAKMIP3, JARID2, JMJD4, KANSL1, KCNIP2, KIF18B, KIF1B, L3MBTL3, LCORL, LCT, LILRA3, LIMD2, LIN28B, LOXL1, LRMDA, LRPPRC, LY6G5B, MAP1LC3A, MAP3K19, MAP3K3, MAPT, MAX, MCCD1, MCM6, MECOM, MGP, MICB, MLLT10, MMP24, MSH5, MUC22, MYH7B, NCAPG, NCOA1, NCOA6, NCR3, NCSTN, NEB, NELFE, NEU1, NFKB2, NFKBIL1, NFS1, NKAPL, NOB1, NOTCH4, NSF, NTHL1, NUCKS1, NUP160, NUP37, OR2B3, P4HA2, PBX2, PCGF2, PDLIM4, PEA15, PEAK1, PEX14, PEX19, PHF20, PIGU, PILRA, PILRB, PIP4K2B, PITX3, PKD1, PLCD3, PLEKHM1, PM20D1, POLD3, POU6F2, PPM1J, PPT2, PRKG1, PROCR, PRRC2A, PRRT1, PSD, PSMB3, PTCH1, PTPN2, PTPN9, PTRHD1, PUM2, RAB26, RAB29, RAD51B, RBM12, RBM39, RFT1, RNF5, ROMO1, RPL35, SACK1C, SCAI, SCAND1, SCMH1, SFMBT1, SFTPA2, SIRAL2, SKAP1, SKIC2, SLC22A4, SLC22A5, SLC39A8, SLC41A1, SLC44A4, SLC8A1, SLFNL1, SMARCD2, SMCO3, SMIM23, SNAP47, SOX5, SPAG4, SPDYE3, SPG7, SPPL2C, ST7L, STAU1, STAU2, STH, STOML1, STRADA, SULT1A2, TBC1D21, TCF4, TCP11, TEAD1, TGFA, TLCD3B, TNFSF12, TNFSF12-TNFSF13, TNRC6A, TNXB, TP53INP2, TRAF7, TRIM32, TRPC4AP, TSBP1, TSC2, TSC22D4, TSEN15, UCKL1, UQCC1, VARS1, WASHC3, WBP11, WBP1L, WDR38, WHR1, WNT3, WWP2, ZBTB38, ZNF280D, ZNF664, ZNF678, ZSCAN31

Column: 41598_2025_19697_MOESM3_ESM.xlsx-Supplementary_Table_S16-Supplementary_Table_S16_Perform_multi-marker_analysis_on_the_AFPL_genome_using_MAGMA
Genes (1291): A1BG, AAGAB, AAK1, AARS1, ABHD12, ABHD15, ABHD17A, ABHD17C, ABT1, ABTB3, ACMSD, ACO2, ACOXL, ACP2, ACP4, ADAM10, ADAMTS14, ADAMTS2, ADAMTS4, ADAMTSL3, ADAMTSL4, ADARB1, ADCY3, ADCY5, ADCY9, ADGRA1, ADGRB2, ADGRB3, ADK, ADPGK, AGAP1, AGBL2, AGBL4, AGER, AGPAT1, AHRR, AIF1, AK5, AKT3, ALDOA, ALKAL2, ALKBH3, AMBRA1, AMDHD2, AMIGO3, AMPD3, AMT, ANAPC10, ANGPTL2, ANK3, ANKDD1B, ANKK1, ANKRD13B, ANKRD28, ANKRD29, ANKRD31, ANKRD44, ANKRD49, ANKS1A, ANKS1B, ANKZF1, ANTXR1, ANTXR2, AP2A2, AP3B1, AP3M1, APEH, API5, APOBR, APOC1, APOE, AREL1, ARFGEF2, ARHGAP1, ARHGAP15, ARHGEF2, ARHGEF26, ARHGEF7, ARIH2, ARL13B, ARL15, ARL17A, ARL8A, ARNT, ARNT2, ARPC1A, ARPC1B, ARPP21, ARSB, ASB16, ASB4, ASCL4, ASIC2, ASPHD1, ATF6B, ATG13, ATG9A, ATP2A1, ATP5MC1, ATP5MF, ATP5MF-PTCD1, ATP6V1E2, ATXN2L, ATXN7L3, AUTS2, AXIN1, B3GNT4, B4GALT5, BAD, BAG5, BAG6, BAIAP2, BAK1, BANK1, BARHL2, BBS4, BBX, BCDIN3D, BCKDK, BCL11B, BCL2L13, BCL2L2-PABPN1, BCL7A, BCL7C, BDNF, BLK, BLTP3A, BMAL1, BMP8A, BMPR1B, BNC2, BNIPL, BORCS7, BPTF, BRD3, BRINP2, BRINP3, BSN, BTBD7, BTD, BTN2A1, BTN2A2, BTRC, BUD31, C12orf42, C15orf40, C15orf61, C17orf58, C1QTNF4, C1orf146, C2, C3orf38, C3orf62, C4B, C6orf47, CACNA1C, CACNA1D, CACNB2, CACNG2, CACYBP, CADM1, CADM2, CADPS, CADPS2, CALB2, CALCB, CALN1, CAMKK2, CAMKMT, CAMKV, CAMTA1, CAMTA2, CARF, CATSPERZ, CCDC134, CCDC171, CCDC34, CCDC47, CCDC71, CCDC87, CCDC92, CCNE1, CCNH, CCNT2, CCS, CD19, CD79B, CDC14B, CDC26, CDC27, CDC42SE1, CDCP1, CDH13, CDH15, CDH22, CDH7, CDHR4, CDK11B, CDKAL1, CEBPG, CELF1, CELSR3, CENPA, CENPM, CENPO, CENPW, CEP112, CEP192, CERS2, CERT1, CFAP119, CFAP251, CFB, CFL1, CGGBP1, CHADL, CHD6, CHMP3, CHP1, CHRM4, CHRNB1, CHRNE, CHST10, CHST11, CIMIP7, CIP2A, CKAP5, CKB, CLDN11, CLEC18A, CLIC1, CLIP1, CLN3, CLOCK, CLVS1, CMIP, CNIH2, CNOT12, CNOT6L, COA8, COASY, COBLL1, COL1A2, COMP, COPZ2, CORO1A, CORO6, COX8C, CPD, CPEB3, CPNE3, CPNE4, CPNE7, CPSF4, CPSF6, CPSF7, CREB3, CREB3L1, CRIM1, CRIPT, CRTAC1, CRTC1, CSDC2, CSE1L, CSKMT, CSMD1, CSMD2, CSNK1G2, CSPG5, CSRNP3, CTBP2, CTDSP1, CTF1, CTNNA2, CTNNB1, CTNND1, CTSK, CTSS, CTSW, CUTA, CWC27, CWH43, CXXC5, CYP20A1, CYP21A2, CYP27A1, DAB2IP, DAG1, DAXX, DCAF16, DCAF7, DCAKD, DCC, DCLK1, DCTPP1, DCUN1D4, DDB2, DDX19A, DDX19B, DDX27, DDX42, DEFB112, DEFB134, DENND2B, DESI1, DGKG, DGKI, DGKQ, DGKZ, DHFR2, DHODH, DHX30, DHX35, DHX36, DIABLO, DIS3L, DLG1, DLG2, DLG4, DLST, DMXL2, DNAH10, DNAI1, DNAJB2, DNAJC1, DNAJC11, DNAJC27, DNAJC4, DNER, DNM1, DNM2, DNMT3A, DOC2A, DOCK1, DPH1, DPYD, DPYSL4, DPYSL5, DRD2, DUSP13B, DUSP6, DVL2, DXO, DYNC1I2, DZIP3, EDEM3, EEF1AKMT2, EEF1G, EFCAB5, EFEMP2, EFNA1, EFNA3, EFNA4, EFNA4-EFNA3, EFNA5, EFR3B, EHMT1, EHMT2, EIF3C, EIF5A2, ELAVL4, ELP5, EML3, ENO4, ENSA, ENTPD6, EP300, EPB41, EPHA3, ERBB4, ERI1, ESRRA, ETV5, EVI5, EVX1, EXD3, EXT1, F2, FAIM2, FAM114A2, FAM13A, FAM167A, FAM180B, FAM53B, FARS2, FAT3, FBF1, FBLN7, FBN2, FBRS, FBXL17, FBXL19, FBXO36, FBXW4, FCSK, FERMT3, FEZ2, FGF11, FHIP2B, FHIT, FIBCD1, FIBP, FIMP1, FKBP2, FKBP5, FKBPL, FLT3, FNBP4, FOSL1, FOXJ3, FOXN3, FOXO3, FOXP1, FPGT-TNNI3K, FREM1, FTO, FUS, FXR2, FZR1, GABPB2, GALC, GALK1, GALNT10, GALNT13, GALNT16, GALNT2, GALNT4, GALNTL6, GATA4, GBA2, GBE1, GCNT4, GDPD3, GFI1, GFPT1, GH2, GINS1, GIP, GIPC2, GIPR, GIT1, GJC1, GLIS3, GMDS, GMPPB, GNAI3, GNAT1, GNAT2, GOLGA3, GOLPH3L, GOSR1, GP1BA, GPBP1L1, GPR137, GPR61, GPR65, GPRC5B, GPX1, GRAMD2A, GRB14, GRIA1, GRID1, GRID2IP, GRIN3A, GRK4, GSTM2, GTF3A, GYG1, H1-2, H2AC6, H2BC11, H2BC12, H2BC4, H2BC5, H3-3B, H4C8, HAAO, HABP4, HACD2, HARBI1, HBEGF, HCAR1, HCAR2, HCN4, HCRTR2, HDAC5, HELZ2, HFE, HIC1, HIGD2B, HIP1, HIVEP1, HIVEP2, HIVEP3, HLA-A, HLA-B, HLA-F, HLTF, HMBS, HMGA1, HMGB4, HMGCR, HNF4G, HOMER2, HORMAD1, HOXA10, HOXA13, HOXA2, HOXA3, HOXA5, HOXA6, HOXA9, HOXC4, HOXC5, HOXC6, HP, HPR, HR, HRH1, HROB, HS6ST3, HSD17B1, HSD17B12, HSD3B7, HSPA1L, HSPD1, HSPE1-MOB4, HYDIN, ICA1L, IFI30, IGF1R, IGF2BP1, IHO1, IL12RB1, IL27, ILRUN, IMPDH2, INCA1, INO80E, INPP4B, IP6K1, IP6K2, IPO9, IQCH, IQSEC1, ISL1, ITGAL, ITGAX, ITGB6, ITPR3, JADE2, JAKMIP3, JARID2, JUND, KAT8, KBTBD4, KCNB2, KCNIP4, KCNJ12, KCNK2, KCNK3, KCNMA1, KCTD13, KCTD7, KDM1A, KDM2B, KDM4B, KIAA2012, KIF16B, KIF18B, KIT, KLC1, KLF13, KLF16, KLF3, KLHDC8B, KLHL21, KLHL24, KLHL26, KLHL27, KLHL29, KLHL32, KNTC1, KPNA2, KRTCAP2, L1TD1, L3MBTL2, LACTBL1, LAMA2, LAMB2, LAT, LBHD1, LCORL, LCT, LDB1, LDB2, LEMD2, LEO1, LGR4, LIMD2, LIME1, LIN7C, LINGO2, LMO7, LMOD1, LMX1B, LONRF2, LRFN2, LRMDA, LRP1B, LRP4, LRRC27, LRRC37A2, LRRC43, LRRC55, LRRTM4, LSAMP, LSM2, LST1, LUZP1, LY6G5B, LY6K, LYSMD2, LYZL4, MACF1, MACROD1, MAD1L1, MADD, MAFF, MAGI2, MAML3, MAP2K1, MAP2K2, MAP2K3, MAP2K5, MAP3K3, MAP4, MAP6D1, MAPK3, MARK3, MAST2, MAST3, MAST4, MAZ, MBNL2, MC4R, MCC, MCL1, MCM6, MDFIC, MDGA2, MECR, MEF2C, MEGF11, MEI1, METAP1D, MEX3A, MFAP3, MFHAS1, MFSD2B, MIB2, MINDY2, MINK1, MIS12, MLIP, MLLT10, MLLT11, MLN, MLX, MLXIP, MON1A, MORN3, MPPED2, MPV17L2, MRE11, MRPL1, MRPL11, MRPL28, MRPL38, MRPS14, MSI2, MSL2, MSRA, MST1, MST1R, MTA2, MTA3, MTCH2, MTMR9, MTSS2, MTX1, MUC1, MVP, MYBPC3, MYH15, MYL4, MYO16, MYO18A, MYO1E, MYO9A, MYPN, N4BP2L2, NALF1, NASP, NBEAL1, NCAM1, NCAPG, NCF2, NCKAP5L, NCKIPSD, NCOA1, NCOR1, NDUFAF1, NDUFS3, NDUFS4, NECTIN2, NEGR1, NELFE, NEO1, NFAT5, NFATC2IP, NFE2L1, NFU1, NHSL3, NICN1, NINL, NKAIN3, NLGN1, NLGN2, NMT1, NMU, NOB1, NOP14, NOP58, NOTCH4, NOX4, NPAS1, NPAS3, NPC1, NPIPB8, NPPC, NPY, NQO1, NR1H3, NRG1, NRXN1, NRXN2, NRXN3, NSMCE2, NSRP1, NSUN3, NTHL1, NTM, NTNG1, NTRK2, NUCLEOLIN, NUDCD3, NUP160, NUP88, NUPR1, NUSAP1, OIP5, OLA1, ONECUT1, OPCML, OR4B1, OR4C13, OR5D18, P2RX4, P2RX7, P4HTM, PABPC4, PACS1, PACSIN1, PAFAH1B2, PAPPA, PARD3, PARD3B, PARL, PARP6, PATJ, PAX5, PCCB, PCDH15, PCDH17, PCDH7, PCDH9, PCSK1, PDAP1, PDCL2, PDE10A, PDE1C, PDE3A, PDE3B, PDE4B, PDE4C, PDE4D, PDE8B, PDIA2, PDILT, PDPR, PDS5B, PDZK1IP1, PDZRN4, PELI3, PEPD, PGPEP1, PHACTR1, PHF1, PHF13, PHF23, PHF5A, PIAS4, PID1, PIGF, PIK3C3, PIK3R2, PIK3R3, PINX1, PITPNC1, PKHD1, PKM, PKP4, PLA2G1B, PLA2G6, PLCB3, PLCL1, PLD2, PLEKHB2, PLEKHH3, PLXNA4, PMFBP1, PMM1, PNPO, POC1B, POC1B-GALNT4, POC5, POLK, POLR2A, POLR3H, POMC, POU2F3, POU6F2, PPARD, PPARG, PPL, PPM1K, PPP1CB, PPP1R13B, PPP1R14B, PPP1R36, PPP1R3A, PPP1R3B, PPP2R2C, PPP2R5C, PPP3CA, PPP4C, PPT2, PRDM4, PRDX5, PREX1, PRKAR2A, PRKD1, PRKG1, PRKN, PROS1, PROX2, PRPF3, PRR13, PRR14, PRRC2A, PRRT1, PRRT2, PRSS36, PRSS53, PRSS8, PRUNE1, PSCA, PSD4, PSIP1, PSMC3, PSMD9, PTBP2, PTCD1, PTGFR, PTK2B, PTPMT1, PTPN7, PTPRCAP, PTPRD, PTPRJ, PTPRN2, PTPRU, PTRHD1, PUM1, PURG, PWP1, PYDC1, PYGB, QARS1, QPCTL, QRICH1, R3HDM1, RAB1B, RAB25, RAB27B, RABEP1, RABEP2, RABGAP1L, RABGEF1, RAD52, RAD54L2, RALGPS1, RALYL, RAMAC, RANBP17, RANGAP1, RAPH1, RAPSN, RARB, RASA1, RASA2, RBFOX1, RBM14, RBM14-RBM4, RBM19, RBM4, RBM4B, RBM5, RBM6, RBMS1, RC3H1, RCAN2, RELN, RERE, RETREG3, REV3L, REXO1, RFTN2, RGPD8, RGS17, RGS7BP, RHOA, RHOQ, RILPL1, RILPL2, RIT1, RIT2, RMC1, RNF103-CHMP3, RNF123, RNF216, RNF5, ROBO2, ROCK2, ROM1, RORA, RP1L1, RPAIN, RPH3A, RPL4, RPRD2, RPS6KB2, RPS6KL1, RPTOR, RRAS2, RSBN1L, RSPH6A, RSRC1, RSRC2, RTEL1, RTF1, RTN1, RTN4, RTN4RL1, S100PBP, SAMD8, SBDS, SBF2, SBK1, SCG3, SCN2A, SCYL1, SDCCAG8, SDHAF2, SEC16B, SEH1L, SELENOH, SEMA3F, SEMA4A, SEMA4D, SEMA6D, SENP2, SENP8, SERPING1, SETBP1, SETD1A, SETD1B, SETDB1, SEZ6L2, SF3B1, SGCB, SGCZ, SGF29, SH2B1, SH3GL3, SH3RF3, SHBG, SHISA4, SHTN1, SIDT2, SIRT4, SKAP1, SKAP2, SKIC2, SKIDA1, SKOR1, SLC10A7, SLC11A1, SLC14A2, SLC17A2, SLC22A12, SLC25A12, SLC25A20, SLC25A26, SLC25A37, SLC26A1, SLC26A6, SLC2A2, SLC2A4, SLC2A4RG, SLC31A1, SLC35E2B, SLC35F6, SLC35G2, SLC35G6, SLC37A1, SLC39A13, SLC39A8, SLC4A1, SLC60A2, SLC66A3, SLC6A4, SLCO3A1, SLIT2, SMAD3, SMARCC1, SMG6, SMIM22, SNAPC3, SNAPC5, SNF8, SNRNP35, SNRPC, SNU13, SNX19, SNX32, SOCS5, SOX5, SOX7, SPAG7, SPDEF, SPHKAP, SPI1, SPNS1, SPOCK1, SPTBN2, SRCAP, SRD5A3, SREBF2, SRGAP3, SRR, SSBP2, SSBP3, SSH2, SSR2, ST3GAL2, STAG1, STAT6, STAU1, STIP1, STK24, STK32C, STK33, STOML1, STPG4, STRADA, STX19, STX1B, STX4, SUGCT, SULF2, SULT1A1, SULT1A2, SYNGAP1, SYT14, TACO1, TAFA2, TAFA5, TAL1, TAOK2, TARS2, TBC1D10B, TBC1D24, TBC1D4, TBX6, TCAIM, TCERG1L, TCF7L2, TCTA, TEAD3, TEF, TEKTIP1, TENM2, TERF2, TEX10, TEX29, TEX46, TFAP2B, TGFBRAP1, THAP3, THBS3, THSD7B, TIMM17A, TIMP4, TIPARP, TIPIN, TLCD3B, TLX3, TMEM101, TMEM151A, TMEM161B, TMEM163, TMEM165, TMEM18, TMEM184B, TMEM200B, TMEM216, TMEM219, TMEM59L, TMEM60, TMEM69, TMEM8B, TMOD2, TMOD3, TMT1B, TMUB2, TMX2, TNC, TNFAIP8, TNFRSF14, TNFSF12, TNFSF12-TNFSF13, TNIK, TNKS, TNNI3K, TNRC6A, TNRC6B, TNXB, TOB2, TOMM40, TOP2B, TOPAZ1, TOX3, TRAF3, TRAF3IP2, TRAIP, TRIM31, TRIM38, TRIM47, TRIM49D1, TRIM65, TRIM66, TRIM72, TRIM73, TRIOBP, TRIP12, TRMT61A, TRPS1, TRPT1, TSBP1, TSC2, TSHZ2, TSKU, TSLIG2, TSNARE1, TSR1, TTC12, TTC17, TTC19, TTC7A, TTLL6, TUBG1, TUBG2, TUFM, TULP1, TXNL4B, UBA7, UBAP2, UBE2R2, UBE2W, UBN1, UBQLN4, UBR2, UBTF, UBXN4, UBXN7, ULK3, UNC13D, UNC5C, UNC79, UNK, UQCC3, USP19, USP4, VAC14, VAX1, VIL1, VKORC1, VPS11, VPS33A, WBP2, WDR12, WDR46, WDR6, WHR1, WNK1, WWP1, WWP2, XKR6, XRCC3, XRCC6, XXYLT1, YARS1, YBX2, YLPM1, YPEL3, YWHAB, ZBED8L, ZBTB20, ZBTB22, ZBTB34, ZBTB37, ZBTB4, ZBTB46, ZBTB48, ZBTB7A, ZC3H4, ZC3H7B, ZC3H8, ZCCHC14, ZCCHC7, ZCCHC8, ZDHHC5, ZFHX3, ZFPM2, ZFYVE21, ZGPAT, ZKSCAN4, ZKSCAN5, ZMIZ1, ZMIZ2, ZNF101, ZNF280D, ZNF322, ZNF35, ZNF354C, ZNF408, ZNF521, ZNF536, ZNF580, ZNF646, ZNF654, ZNF655, ZNF664, ZNF668, ZNF689, ZNF747, ZNF76, ZNF768, ZNF771, ZNF784, ZNF785, ZNF789, ZNF853, ZNF865, ZNFX1, ZSCAN22, ZSCAN31, ZSWIM7, ZWILCH
